Paper: PMC10776601 (part 16 of 47)
Source: Rummagene, which extracts columns of genes from supplementary tables. Genes are given as human symbols even where the study used another organism, and not in the table's order.

Column: 41598_2024_51427_MOESM2_ESM.xlsx-8_ShScr_TMZ_Jensen_Enrichr-Unnamed_45
Caption: DMSO and shMfn1 TMZ cells, respectively, detected in three replicates per condition (Supplementary Dataset **S1**)  Supplementary Dataset S1
Genes (135): AAK1, ACOT7, ADPRH, ALDOA, ANP32B, APOE, ARL8B, ATG3, ATP1A1, ATP6V0D1, ATP6V1A, ATP6V1H, AXL, BCL2L13, BLMH, CADM1, CALD1, CAPZA2, CBX3, CCL5, CCT8, CD151, CD9, CMPK2, COPA, COPB1, CRK, CTSA, DCTN1, DLD, DNM2, DYNC1LI1, DYNC1LI2, EEF1A1, EIF3A, EIF3G, EIF5, EIF6, ENG, EOGT, ERP29, ESD, EZR, FERMT2, FIS1, FLII, GAPDH, GFAP, GLB1, GLG1, GNAI2, GNAI3, GNAS, GPC6, GRPEL1, GSTP1, HDGF, HSP90B1, HSPA4, HSPA9, HSPH1, IAH1, ILF3, ITGA6, KPNB1, LAP3, LDHA, LDHB, LIN7C, MAN2B1, MAPRE1, MATN2, MCAM, MIF, MSN, MTAP, MYH9, NCSTN, NDRG1, NECAP1, NLN, NUCLEOLIN, P4HB, PACSIN2, PADI2, PAFAH1B1, PFN1, PHB1, PLEC, PLIN3, PPIA, PPIH, PPP2CB, PPT1, PRDX5, PSAP, PSMB3, PSMC4, PUF60, PURB, RAB1A, RAB5C, RAB7A, RPL24, RPL27, RPL28, RPL29, RPS23, RPS6, RPS9, RTN3, RTN4, SHMT1, SHMT2, SLC25A5, SNCA, SNRPE, SNX5, SNX9, SQSTM1, STAT1, STXBP2, SUCLG2, SYNGR1, TBC1D9B, TLN1, TSG101, TWF2, TXN, TYRP1, VAPA, VCL, VPS28, VPS4B, WDR77

Column: 41598_2024_51427_MOESM2_ESM.xlsx-8_ShScr_TMZ_Jensen_Enrichr-Unnamed_46
Caption: DMSO and shMfn1 TMZ cells, respectively, detected in three replicates per condition (Supplementary Dataset **S1**)  Supplementary Dataset S1
Genes (130): ADAM9, ALB, ANP32B, APOE, ARL8B, ATP1A1, ATP1A2, ATP6V0D1, ATP6V1A, ATP6V1D, BIN1, CALD1, CALR, CANT1, CCT7, CD44, CDC42, CMPK1, CNN3, COPB1, COPS7A, CTBP1, CTNNB1, CUL1, CYCS, DHX9, DLD, DNAJA1, DYNC1LI1, DYNC1LI2, EIF4G1, EIF6, ERP29, EWSR1, EZR, FASN, FERMT2, FKBP4, FN1, FUCA1, FUCA2, FUS, GAPDH, GRB2, GRPEL1, HADHB, HPRT1, HSP90B1, HSPA4, HSPA8, HSPG2, IAH1, IGSF8, KXD1, LAP3, LDHA, LNPEP, MAP4, MAPK14, MAPRE1, MCM5, MCM6, MDH1, MET, MTAP, MTHFD1L, MTPN, MYADM, MYH14, NCSTN, NEU1, NLN, PADI2, PICALM, PLAA, PLD3, PLEC, PPIB, PPP2CB, PPP4C, PPT1, PRDX1, PRDX4, PRPS2, PSMB3, PSMC1, PSMD14, PSME1, PURA, RAB14, RAB5C, RAB7A, RAP1A, RCN1, RPL21, RPL23, RPL26, RPL27, RPL28, RPSA, RTN3, SDC4, SEMA4C, SERPINI1, SET, SNRPE, SNX3, SNX5, SNX6, SNX9, SPP1, SPTBN2, SQSTM1, STXBP2, SYNGR1, TAGLN2, THBS1, TJP2, TKT, TPP1, TPR, TSG101, TWF1, TWF2, TXN, TYRP1, VCL, VDAC1, VDAC2, VPS28

Column: 41598_2024_51427_MOESM2_ESM.xlsx-8_ShScr_TMZ_Jensen_Enrichr-Unnamed_47
Caption: DMSO and shMfn1 TMZ cells, respectively, detected in three replicates per condition (Supplementary Dataset **S1**)  Supplementary Dataset S1
Genes (128): ACACA, ACTN4, ADAM9, AGRN, AK3, APEX1, APOE, ARL8B, ATP1A2, ATP6V0D1, ATP6V1C1, ATP6V1H, ATXN10, BAX, BIN1, CALR, CD9, CDH13, CHMP4B, CKM, COL4A5, COPB1, CTNNA2, CTNNB1, CYB5A, DBN1, DDX39B, DKK3, DLD, DPP7, DYNC1I2, EIF2S1, EIF3L, ENG, EPB41L2, ESD, EWSR1, EZR, FASN, FH, FKBP3, FLNA, FN1, FUCA2, GAPDH, GAR1, GNAO1, GRPEL1, HSP90B1, HSPA4, IGSF8, IQGAP1, ITGA6, KCTD12, KHDRBS1, KLC1, KXD1, L1CAM, LAP3, LMAN2, M6PR, MACF1, MAN2A1, MAP1B, MAP4, MAPK1, MCM2, MCM6, MCTS1, MET, MTPN, MYH14, NCSTN, NMT1, NRAS, NUCLEOLIN, OXCT1, PACSIN2, PGK2, PLEC, PLIN3, PLSCR3, PMEL, PPP4C, PPT2, PSAP, PSMB4, PSMC2, PSMD13, PURA, RAB7A, RBBP4, RCC2, ROCK1, RPL23, RPL26, RPL28, RPL29, RPS7, RTN3, SDC4, SDCBP, SERPINF1, SFN, SHMT1, SHMT2, SLC25A4, SNCA, SOD2, SORT1, SPTBN4, STRN3, SUCLG1, SUCLG2, SYNGR1, TARDBP, TPP1, TSPAN4, TWF1, TXN, TYR, UAP1L1, VCL, VDAC2, VIM, VPS26A, VPS4B, YKT6

Column: 41598_2024_51427_MOESM2_ESM.xlsx-8_ShScr_TMZ_Jensen_Enrichr-Unnamed_48
Caption: DMSO and shMfn1 TMZ cells, respectively, detected in three replicates per condition (Supplementary Dataset **S1**)  Supplementary Dataset S1
Genes (118): ADPRH, AGRN, ALB, ALDOC, APOD, APOE, ARL3, ATG7, ATP1A1, ATP6V0D1, ATP6V1A, ATP6V1D, ATP6V1H, BAG6, CAB39, CD44, CDC42, CDK2, COL1A1, COPB2, COPG2, CPE, CRK, CTBP1, CTNNB1, CTSA, CUL1, CXCL10, DDX6, DLD, EEF1A1, EEF2, EIF3B, ESD, FERMT2, FIS1, FKBP9, FLII, FN1, FUBP1, GAPDH, GAR1, GART, GLG1, GOT1, GRB2, GRN, HPRT1, HSP90B1, IGF2R, ILF2, IQGAP1, KPNB1, LAMB1, LMAN2, LNPEP, LXN, MACF1, MAN2A1, MAN2B1, MAP1B, MAP4, MAPRE1, MCTS1, MDH2, MET, MRI1, MYH10, MYH9, NCSTN, NDRG1, NONO, P4HB, PACSIN2, PAFAH1B1, PCBP1, PDLIM5, PGK1, PHB1, PLAA, PLBD2, PMEL, PPIA, PPP1CA, PSMB5, PSME1, RAB11B, RBBP4, RCC2, RNASE4, RPL27, RPL28, RPL29, RPS3, RPS8, SCRIB, SDC4, SERPINF1, SERPINH1, SFN, SHMT2, SLC45A2, SNX1, SNX5, STAM2, STXBP2, SUCLG1, THBS1, TLN2, TPR, TWF2, TXN, TYRP1, UGP2, VCL, VDAC1, VDAC2, VPS28

Column: 41598_2024_51427_MOESM2_ESM.xlsx-8_ShScr_TMZ_Jensen_Enrichr-Unnamed_49
Caption: DMSO and shMfn1 TMZ cells, respectively, detected in three replicates per condition (Supplementary Dataset **S1**)  Supplementary Dataset S1
Genes (120): ALDOC, AP1M1, APOE, ARL3, ARSB, ATG7, ATP1A1, ATP6V0D1, ATP6V1A, ATP6V1C1, ATP6V1D, CCT5, CD44, CDC42, CDH13, COL1A1, COPB2, COPG1, COPS7A, CORO1B, CP, CS, CST3, CTNNB1, CYCS, DCTN2, EEF1E1, EIF3I, EML2, EOGT, FAM120A, FH, FIS1, FUS, GAPDH, GAR1, GFAP, GLA, GNAI2, GPNMB, GSTP1, HAGH, HSPA4, HSPA9, IGFBP7, IQGAP1, ITGA6, ITPA, KLC1, LDLR, LGMN, LIF, LMAN2, LNPEP, LTA4H, MACF1, MAPK1, MDH1, MET, MOB4, MYH10, NAE1, NIT2, PAFAH1B1, PCBP2, PCNA, PFDN2, PFN1, PHB1, PLA2G15, PMEL, PPIB, PPID, PPT2, PRDX2, PRDX5, PSAP, PSME1, PSME2, RAB7A, RNASE4, RPL10, RPL23, RPL24, RPL26, RPL28, SCRIB, SDCBP, SEC23A, SEC23B, SEC31A, SFN, SHMT2, SLC45A2, SMYD5, SND1, SNX2, SNX3, SNX5, SNX6, SNX9, SOD1, SOD3, STAM, STAM2, SYNGR1, TAGLN2, TBC1D9B, TF, TFPI, TPR, TTLL12, TWF2, TXN, TXNDC9, VAT1, VCL, VDAC1, VPS26A, VPS26B

Column: 41598_2024_51427_MOESM2_ESM.xlsx-8_ShScr_TMZ_Jensen_Enrichr-Unnamed_50
Caption: DMSO and shMfn1 TMZ cells, respectively, detected in three replicates per condition (Supplementary Dataset **S1**)  Supplementary Dataset S1
Genes (119): ACAT2, ADH5, AEBP1, AGA, AGRN, ALDOA, AP1M1, ARF1, ATG7, ATP6V0D1, ATP6V1A, ATP6V1C1, ATXN2L, BAX, BTD, CAPG, CCT6A, CD151, CD44, CKB, CNBP, COL1A1, COPG2, CORO1C, CP, CTBP1, CTSA, CUL5, CYB5A, CYCS, DHFR, EHD3, EIF3A, EIF3C, EIF5, ENG, ERP29, EZR, FKBP4, FLNA, FLNB, G3BP1, GANAB, GAPDH, GAR1, GART, GFAP, GLG1, GNAO1, GNB1, GPC1, GRN, GSTM1, GSTP1, HDHD2, HNRNPD, HPRT1, HSP90B1, HSPA8, HSPA9, HSPH1, IDI1, IMMT, IQGAP1, ITPA, LAP3, LIN7C, LMAN2, MAP4, MCM2, MDH2, MGAT5, MYH10, NAA25, NAPA, NDRG1, PAICS, PFKM, PLBD2, PLTP, PMEL, PRDX3, PSAP, PSMB4, PURA, RAB1B, RPL10, RPL12, RPL24, RPL26, RPL28, RPS5, RTN4, SCRIB, SDCBP, SEC24C, SEC31A, SLC25A5, SLC45A2, SND1, SNX1, SNX6, SNX9, SPTBN1, SPTBN2, STAM, STIP1, TBC1D9B, TIA1, TLN1, TWF2, TYR, VCL, VCP, VDAC1, VPS26A, VPS26B, VPS28, YKT6

Column: 41598_2024_51427_MOESM2_ESM.xlsx-8_ShScr_TMZ_Jensen_Enrichr-Unnamed_51
Caption: DMSO and shMfn1 TMZ cells, respectively, detected in three replicates per condition (Supplementary Dataset **S1**)  Supplementary Dataset S1
Genes (115): ABCE1, AGA, AP1M1, ARL8B, BAX, BLVRA, BUB3, CADM1, CCL5, CCT4, CD109, CD151, CD2AP, CD44, CDC42, CMPK1, CNN3, COL1A1, COPA, COPB1, COPE, COPG1, COPS4, CORO1B, CP, CS, CXCL10, CYB5A, DCTN1, DLD, DYNC1I2, EIF3G, EIF6, ENG, EZR, FAM120A, FIS1, FKBP3, FLNA, FLNB, GAPDH, GLA, GLG1, GNAS, GPNMB, GSR, GSTM2, HDHD2, HPRT1, HSPA4, HSPA8, HSPD1, HSPG2, IDH1, IGF2R, ILF3, IQGAP1, KLC1, L1CAM, LDLR, LGMN, LMAN2, MACF1, MAPRE1, MFGE8, MLKL, MYH10, NAE1, NAPG, NCSTN, NEU1, NPM1, PDHB, PFKP, PHB1, PKLR, PLD3, PPIB, PPP5C, PRDX4, PRDX5, RAB7A, RCC2, ROCK1, RPL11, RPL12, RPL14, RPL26, RPLP1, RPS24, RPS25, RPS26, RPS6, SDC4, SEC23B, SHMT1, SHMT2, SLC25A5, SLC45A2, SNCA, SNX2, SNX3, SOD1, SPTBN1, SPTBN4, ST3GAL4, SUCLG1, SYNGR1, TF, TIMM13, TWF1, VASP, VCP, VPS28, YKT6

Column: 41598_2024_51427_MOESM2_ESM.xlsx-8_ShScr_TMZ_Jensen_Enrichr-Unnamed_52
Caption: DMSO and shMfn1 TMZ cells, respectively, detected in three replicates per condition (Supplementary Dataset **S1**)  Supplementary Dataset S1
Genes (121): ACACA, ANP32B, ATP6V0D1, BUB3, CADM1, CAMK2D, CAPRIN1, CCL5, CD44, CKM, CNN2, COPA, CP, CS, DHFR, DHX9, DLST, EHD1, EHD4, EIF3A, EIF3H, ENG, EZR, FARP1, FASN, FBLN5, FERMT2, FLII, FUCA2, FUS, GAPDH, GCLC, GLA, GNAI3, GOT2, GPC1, GPNMB, GRHPR, GRPEL1, GSPT1, GSTP1, H4C1, HSPA2, HSPA4, HSPA8, HSPD1, HSPG2, IGFBP7, IMMT, IQGAP1, KPNB1, LAMTOR3, LDHB, LDLR, M6PR, MAP4, MAPK1, MCAM, MCM2, MDH1, MDH2, MET, MOV10, MYH14, NAE1, NAPA, NCSTN, NDRG1, NMT1, NUCB1, PACSIN2, PICALM, PLBD2, PPP4C, PRDX1, PRDX6, PSAT1, PSMD12, RAB10, RAB7A, RBMXL1, RCC2, RPL11, RPL13A, RPL26, RPL28, RPLP0, RPS23, RPS27L, RPS3, RTN4, SDC4, SDCBP, SDF2L1, SEC23B, SEC31A, SET, SHMT1, SHMT2, SLC25A4, SND1, SNX1, SORT1, SPARCL1, SPTBN1, ST3GAL6, STAT1, STXBP2, TAGLN2, TBCA, TSG101, TSPAN4, TTLL12, TXN, TXNDC5, UBR4, USO1, VASP, VDAC1, VPS26B, WDR77

Column: 41598_2024_51427_MOESM2_ESM.xlsx-8_ShScr_TMZ_Jensen_Enrichr-Unnamed_53
Caption: DMSO and shMfn1 TMZ cells, respectively, detected in three replicates per condition (Supplementary Dataset **S1**)  Supplementary Dataset S1
Genes (115): ADAM9, ALDH7A1, ANP32A, APOD, ATIC, ATP1A2, ATP6V1H, BAG6, BST2, BTF3, CADM1, CALR, CBX3, CD2AP, CD44, CD9, CKM, CNN3, COL1A1, COPB1, COPS5, COPS7A, CS, CTBP1, CTSA, CUL1, DBN1, DDX39B, DYNC1H1, DYNC1LI1, EEF2, EIF3E, EIF4G1, EIF6, FASN, FKBP4, FUCA1, GFAP, GLB1, GLG1, GNB1, GNG12, GOT1, GOT2, GPC1, GRPEL1, H3-3A, HNRNPK, HSPA4, HSPA8, HSPE1, HSPH1, IDH2, ITPA, LDHA, LDLR, LGMN, LIN7C, LNPEP, M6PR, MAP4, MCAM, MOV10, MYH11, MYH14, NAPA, NDRG1, NMT1, OAT, PDLIM5, PHB1, PKD1L1, PKLR, PLD3, PLXNA1, PPP4C, PRDX1, PRDX5, RAB5C, RDX, RPL12, RPL26, RPL28, RPS15A, RPS2, RPS27L, RPSA, RTN3, SDCBP, SEC23B, SEC24C, SHMT1, SLC25A5, SMPDL3A, SNCA, SND1, SNX2, SNX5, SORT1, SPATS2L, ST3GAL1, STAT1, STIP1, SYNGR1, TBC1D9B, TF, THBS1, TIA1, TSG101, TSPAN4, TWF1, UBR4, USP14, VCL, VCP

Column: 41598_2024_51427_MOESM2_ESM.xlsx-8_ShScr_TMZ_Jensen_Enrichr-Unnamed_54
Caption: DMSO and shMfn1 TMZ cells, respectively, detected in three replicates per condition (Supplementary Dataset **S1**)  Supplementary Dataset S1
Genes (109): AGA, ALB, AP1M1, APOE, ARL3, ATP6V1A, ATP6V1D, BMP1, CADM1, CAMK2D, CBX3, CCT4, CD2AP, CDC42, COPE, COPS5, CST3, CTNNA1, CYB5A, DCTN2, DHX9, DLST, DPP7, EHD1, EHD4, EIF3F, EIF6, ENG, EPB41L2, EZR, FASN, FDPS, FERMT2, FLII, FUS, GALNT2, GLO1, GOT1, GOT2, GRB2, GRPEL1, HSPA4, HSPA8, HSPE1, HSPH1, IDH2, IGF2R, IQGAP1, L1CAM, LDHA, LIF, LMAN2, LNPEP, M6PR, MASP1, MDH1, MYL6, NCSTN, NDRG1, NSFL1C, NUCLEOLIN, OTUB1, P4HB, PA2G4, PACSIN2, PAFAH1B2, PCNA, PDHB, PDLIM5, PGK2, PHB1, PLD3, PLTP, PPIB, PPP4C, PPT1, PSAP, PSMC1, PURA, RAB1A, RAB5C, RCC2, RPL14, RPLP2, RPS15A, RPS3A, RTN4, SERPINH1, SHMT1, SLC25A4, SNX1, SNX3, SNX5, SOD1, SPP1, STAM, SYNGR1, TARDBP, THOP1, TOLLIP, TPR, TSG101, TWF1, TXN, USO1, VCL, VPS26A, VPS28, YKT6

Column: 41598_2024_51427_MOESM2_ESM.xlsx-8_ShScr_TMZ_Jensen_Enrichr-Unnamed_55
Caption: DMSO and shMfn1 TMZ cells, respectively, detected in three replicates per condition (Supplementary Dataset **S1**)  Supplementary Dataset S1
Genes (109): ACAT1, AK2, ALB, AP1M1, AP2B1, ARSB, ASS1, ATP1A1, ATP1A2, BAG6, CALR, CDK2, COL5A1, COPB1, COPB2, COPS7A, CORO1B, CTBP1, CTNNA1, DCPS, DHFR, DYNC1LI2, EHD1, EIF3B, EIF3C, EPHX1, FASN, FH, FLII, FUS, GNAO1, GNAS, GNB2, GOT1, GOT2, GPC6, GSR, GSTP1, HNRNPA1, HNRNPL, HSP90B1, HSPA1A, HSPA4, HSPA8, HYOU1, IGF2R, IMMT, IQGAP1, KLC2, L1CAM, LDLR, LGMN, LNPEP, MANF, MAPK1, MAPK14, MDH2, MSN, MTAP, MYH10, MYL6, NAP1L1, NCSTN, NMT1, NRAS, PAFAH1B1, PFN1, PHB1, PLD3, PPIA, PPID, PRDX1, PRDX2, PRDX4, PRDX5, PSMB1, PTGES3, RAB14, RAP1A, RCC2, RDX, RPL13, RPL14, RPS2, RPS23, RPS3, RTN4, SDC4, SDF2L1, SEC23B, SEC31A, SEMA4C, SHMT2, SLC3A2, SNX1, SNX6, SOD2, SRSF2, ST13, STX12, TF, TLN1, TPR, TSPAN4, TYRP1, UCHL5, UPF1, USP14, YKT6

Column: 41598_2024_51427_MOESM2_ESM.xlsx-8_ShScr_TMZ_Jensen_Enrichr-Unnamed_56
Caption: DMSO and shMfn1 TMZ cells, respectively, detected in three replicates per condition (Supplementary Dataset **S1**)  Supplementary Dataset S1
Genes (107): ABCE1, AK2, AP1M1, AP2B1, APEX1, APOE, ARCN1, ARF1, ARL3, ARPC5, ASS1, ATP1A2, ATP6V1C1, ATXN10, BST2, CALD1, CALM3, COPB1, COPS7A, CP, CPE, CTNNB1, DCLK1, DDX39B, DPP7, DUSP3, DYNC1I2, EHD3, EIF4E, EIF4G1, EZR, FERMT2, FLII, FUCA1, FUS, GALNS, GAR1, GFAP, GGH, GLG1, GNAS, H3-3A, HNRNPD, HSP90B1, HSPA4, HSPD1, HSPH1, HYOU1, IQGAP1, L1CAM, LDHB, LDLR, LGMN, LIN7C, M6PR, MAN2A1, MARCKSL1, MAT2B, MCAM, MTAP, MTHFD1, MYH10, MYH14, NDRG1, NEU1, NSFL1C, NUCB1, OAT, OLA1, PACSIN2, PHB1, PLXNA1, PMEL, PPP4C, PPP5C, PPT1, PRDX2, PRDX6, PTGES3, RPL13, RPL15, RPL24, RPL35A, RPS20, RPS3, RTN4, SDC4, SDCBP, SEC31A, SERPINH1, SFN, SHMT1, SNCA, SNX2, SNX5, SOD1, SORBS1, SORT1, SPTBN1, SRI, STXBP2, TCP1, TF, TWF2, VCL, VPS26A, VPS26B

Column: 41598_2024_51427_MOESM2_ESM.xlsx-8_ShScr_TMZ_Jensen_Enrichr-Unnamed_57
Caption: DMSO and shMfn1 TMZ cells, respectively, detected in three replicates per condition (Supplementary Dataset **S1**)  Supplementary Dataset S1
Genes (104): ACTL6A, AK3, ALB, APOD, ARF4, ARL3, ARPC2, ATP1A1, BCL2L13, CADM1, CALD1, CALR, CNN3, COL1A1, COPS7A, CORO1C, CP, CPE, CS, CSTB, CTNNA2, CXCL10, CYCS, DCTN3, DPP7, EHD1, EHD3, EHD4, EIF4B, EPB41L2, ESD, FLII, FN1, GALC, GALM, GALNT2, GAR1, GFAP, GLG1, GRPEL1, GSN, GYS1, H3-3A, HNRNPA1, HNRNPL, HSPA2, HSPA4, HSPA8, IDH1, IGF2R, KLC2, KPNB1, KTN1, L1CAM, LDLR, LGMN, M6PR, MAN2B1, MGAT5, MSN, MTHFD1, NAP1L1, NAPG, NIT2, PDHB, PGK1, PLTP, PPIA, PPP1CA, PRDX2, PRKAR1A, PRPSAP1, PSME1, RAB5C, RCC2, RPL13, RPL24, RPL27, RPLP1, RPS2, SEC23A, SEC31A, SH3BGRL, SHMT2, SLC3A2, SNCA, SNX1, SNX5, SNX6, SNX9, SOD1, SORT1, SPTBN2, STXBP2, TBCA, TF, THBS1, TOLLIP, TWF2, TXN, TYR, VCP, VPS26A, YKT6

Column: 41598_2024_51427_MOESM2_ESM.xlsx-8_ShScr_TMZ_Jensen_Enrichr-Unnamed_58
Caption: DMSO and shMfn1 TMZ cells, respectively, detected in three replicates per condition (Supplementary Dataset **S1**)  Supplementary Dataset S1
Genes (109): ACO2, ACOT2, ADI1, ADRM1, AKR1B10, AP1M1, APEX1, APOD, APOE, ARF1, ARF4, ARL3, ATP1A1, BCL2L13, BIN1, CALD1, CALM3, CALR, CD9, CDC42, CNN2, COBLL1, COL1A1, COPS7A, COPS8, CTNNA2, CYCS, DHFR, DNAJA1, EHD3, EIF2S1, EIF3D, EPB41L2, EPHX1, FARP1, FASN, FKBP1A, FUBP1, GALK1, GALNT2, GFAP, GGH, GMDS, GNAS, GNB1, GPC1, GPC6, GSR, H4C1, HNRNPK, HSP90B1, HSPA2, HSPA8, HSPD1, IDH1, IDI1, IGF2R, IQGAP1, KXD1, L1CAM, LDHA, LDHB, LIN7C, LTA4H, MAPK1, MAPK10, NDRG1, NES, NLN, NPM1, NUDCD2, PACSIN2, PAIP1, PPID, PPP5C, PRDX1, PRDX4, PSME1, PTPN11, QDPR, RAB11B, RPL15, RPL18, RPLP0, RTN3, SDCBP, SEMA4C, SLC3A2, SNCA, SNRPE, SNX5, SOD1, SORT1, SRI, STAM, STAT1, TF, TFPI, TIMM13, TRAPPC3, TSG101, TSNAX, TXN, TYR, UBE2K, UBR4, VCP, VPS26A, VWA5A

Column: 41598_2024_51427_MOESM2_ESM.xlsx-8_ShScr_TMZ_Jensen_Enrichr-Unnamed_59
Caption: DMSO and shMfn1 TMZ cells, respectively, detected in three replicates per condition (Supplementary Dataset **S1**)  Supplementary Dataset S1
Genes (99): ACACA, ACOT2, AHNAK, AK2, ALB, AP2B1, APEX1, ARCN1, ARF1, ARHGAP1, ATG7, BAX, BST2, CADM1, CALR, CALU, COPA, COPS4, CORO1B, CORO1C, CP, CYCS, DNAJA1, DYNC1H1, EEF2, EHD3, EIF3A, ESD, FASN, FIS1, GFAP, GLA, GLG1, GNAI2, GNAO1, GNAS, GOT2, HEXB, HNRNPK, HSPA4, HSPA8, HSPH1, IGF2R, IQGAP1, ITM2C, LDHA, LDLR, LGALS3BP, LMAN2, LNPEP, M6PR, MAN2A1, MAP1B, MAP4, MYH10, NAP1L1, NCSTN, NDRG1, NES, NEU1, NSFL1C, PCBP1, PGK1, PHB1, PPIH, PPP5C, PPT1, PRDX1, PRDX3, PRDX5, PRKCSH, RAB14, RAC1, RCC2, RPL15, RPL17, RPL27, RPS2, RTN4, SDCBP, SEMA4C, SFN, SNX1, SNX2, SORT1, SPARCL1, SPP1, SSBP1, STAT1, SYNGR1, TBC1D9B, TCN2, THBS1, TSPAN4, TXN, TXNDC5, VAMP8, VPS26B, VPS28

Column: 41598_2024_51427_MOESM2_ESM.xlsx-8_ShScr_TMZ_Jensen_Enrichr-Unnamed_60
Caption: DMSO and shMfn1 TMZ cells, respectively, detected in three replicates per condition (Supplementary Dataset **S1**)  Supplementary Dataset S1
Genes (101): AACS, ABCE1, ACACA, AP2B1, APEX1, APOD, ARF4, ARPC2, BAG6, CADM1, CALM3, CALU, CAMK2D, CDC42, CDK2, CIAPIN1, CNN3, COPS5, DCLK1, DDB1, DLST, DPP7, EHD4, EIF4G1, EIF6, ESD, FBLN1, FBLN5, FERMT2, FUS, GALNT2, GFAP, GFPT1, GLG1, GNAS, GNB2, GPNMB, GRB2, GRPEL1, GSTM1, H4C1, HEXB, HNRNPK, HSPH1, IDH2, IDI1, IGF2R, ISG15, ITPA, KTN1, LDHA, LNPEP, MAPK1, MYH10, NCSTN, NDRG1, NES, NPM1, NUCB1, OLA1, PACSIN2, PHB1, PICALM, PPP2CA, PPP4C, PPP5C, PPT1, PPT2, PRDX1, PRDX5, PSME1, PSME2, RAB10, RAB11B, RAB14, RPL18, RPL19, RPL26, RPLP1, RPS2, S100A10, SERPINH1, SFN, SNX3, SNX6, SNX9, SORT1, SPARCL1, SPTAN1, ST3GAL4, STAT1, SYNGR1, TBCA, TF, TFPI, TIA1, TSG101, TSPAN4, TYR, VPS4B, WASF2

Column: 41598_2024_51427_MOESM2_ESM.xlsx-8_ShScr_TMZ_Jensen_Enrichr-Unnamed_61
Caption: DMSO and shMfn1 TMZ cells, respectively, detected in three replicates per condition (Supplementary Dataset **S1**)  Supplementary Dataset S1
Genes (98): ABI1, ACTC1, ADI1, ADRM1, AEBP1, AK3, AP2B1, ARCN1, ARF4, ARHGAP1, ARPC2, ARPC3, ASNS, ATIC, ATP6V1D, CAB39, CALR, CANT1, CKM, CNN3, COBLL1, CORO1C, CPE, CTSA, CTSB, CYCS, DCLK1, DHFR, DNAJA1, ECM1, EEF2, EHD1, EIF3B, EPB41L2, ERP44, FKBP1A, GALM, GAR1, GNAS, GNB1, GNB2, GRB2, GSTM2, GYS1, HNRNPA3, HNRNPK, HSPA4, HSPD1, HSPH1, IGF2R, ITGB1, L1CAM, LDHA, LMAN2, M6PR, MAN2A1, MYH11, NCSTN, NEDD4, NMT1, PACSIN2, PADI2, PCBP1, PPP2CB, PRDX2, PRDX4, PRDX6, PRPSAP1, PSMA5, PSMD12, PSME2, PUF60, RAET1E, RPL17, RPL18, RPL29, RPL35A, RPLP0, RPLP1, RPS3, SFN, SNX1, SNX5, SNX9, SORT1, SPP1, SPTBN1, ST3GAL4, STAM, STIP1, SYNGR1, TBCA, THBS1, TOLLIP, TPP1, TXN, TYR, TYRP1

Column: 41598_2024_51427_MOESM2_ESM.xlsx-8_ShScr_TMZ_Jensen_Enrichr-Unnamed_62
Caption: DMSO and shMfn1 TMZ cells, respectively, detected in three replicates per condition (Supplementary Dataset **S1**)  Supplementary Dataset S1
Genes (101): AP2B1, APEX1, APOD, APOE, ARCN1, ARF1, ARPC3, ARSB, ATG7, BAG6, BST2, CALM3, CAND1, CDK2, CLIC4, COPE, COPG1, CP, CTNNA1, CTNNB1, CXCL1, CXCL10, DHX9, DNAJA1, EIF2S2, FBLN5, FUCA2, GCLC, GNAI3, GNB1, GNB2, GOT2, GPI, HEXA, HNRNPD, HSPA8, HSPD1, HYOU1, IDH1, IGF2R, ITM2B, KLC1, KLC2, LAMTOR3, LDHB, LTA4H, M6PR, MAN2A1, MAN2B1, MAP4, MGAT5, NCSTN, NIT2, NMT1, NUDCD2, P4HB, PACSIN2, PADI2, PCBP1, PHB1, PKLR, PLXNA1, PPP4C, PPT1, PPT2, PRDX4, PRDX6, PRMT5, PSAP, PSMA6, PSMB3, RAB10, RAB1B, RPL17, RPL19, RPL24, RPL28, RPLP0, RPLP2, RPS26, SDCBP, SERPINH1, SFN, SNX1, SNX3, SNX9, SOD1, SORBS1, SPTBN1, SPTBN2, ST3GAL6, STRN3, TBC1D9B, TBCD, TCN2, TINAGL1, TOLLIP, TXNRD1, TYR, VAPA, VIM

Column: 41598_2024_51427_MOESM2_ESM.xlsx-8_ShScr_TMZ_Jensen_Enrichr-Unnamed_63
Caption: DMSO and shMfn1 TMZ cells, respectively, detected in three replicates per condition (Supplementary Dataset **S1**)  Supplementary Dataset S1
Genes (98): AAK1, ALB, APOE, ARCN1, ARF1, ARPC2, ASS1, ATG7, ATXN10, C2, CALU, CAPRIN1, CASP8, CCL5, CDC42, CDK2, CDV3, CIAPIN1, CLIC4, CLTC, COPB1, COPE, CTNNA2, CTNNB1, CTSA, CYCS, EEF2, EHD3, FIS1, FUCA1, GALM, GCLC, GNB1, GRPEL1, H3-3A, HEXA, HK1, HNRNPAB, HSP90AB1, HSPA4, HSPA8, IDH2, IGF2R, ITGB1, KTN1, LAMTOR3, LDHA, LDHB, LIF, LIMA1, LNPEP, MAPK1, MMS19, MYH11, NCSTN, NEDD4, NT5C, NUCB1, OXCT1, PCBP2, PDHB, PLTP, PPP4C, PPT1, PRDX5, PSAP, PSMA3, PSMD13, RAB10, RAB11B, RAN, RAP1A, RPL10, RPL19, RPL24, RPL27, RPL35A, RPS25, RPS26, RSU1, RTN4, SFN, SNX12, SNX2, SNX5, SNX9, SQSTM1, SSBP1, ST3GAL6, STIP1, TECPR1, TF, TSG101, TSPAN4, UPF1, VASP, VPS26A, YKT6

Column: 41598_2024_51427_MOESM2_ESM.xlsx-8_ShScr_TMZ_Jensen_Enrichr-Unnamed_64
Caption: DMSO and shMfn1 TMZ cells, respectively, detected in three replicates per condition (Supplementary Dataset **S1**)  Supplementary Dataset S1
Genes (94): ACAT1, ADI1, AKR1B1, APOE, ARHGAP1, ARPC5, BAX, BST2, CADM1, CALD1, CALM3, CDK2, CLIC4, CNN2, COPG1, CPE, CS, CTNNA2, CYB5A, CYCS, DCLK1, DCTN3, DDX6, DUSP3, EHD1, EPB41L2, ERP44, FASN, GALK1, GAR1, GCLC, GFAP, GNB1, GRB2, HNRNPC, HNRNPL, HPRT1, HSP90B1, HSPH1, IMMT, ISG15, ITM2B, ITM2C, KLC2, LAMC1, LDHB, LMAN2, MCTS1, MOB4, MYH11, NDRG1, NES, NPM1, PA2G4, PDLIM5, PGM2, PLTP, PPP1CA, PPP3CA, PPT1, PRDX1, PRDX5, PSMA4, PSMD14, RAB10, RBBP4, RCC2, RDX, RPL27, RPS26, RPS28, S100A10, SDCBP, SEC23B, SEC31A, SFN, SHMT2, SNCA, SNX12, SNX2, SNX5, SNX9, SRI, ST3GAL1, ST3GAL4, TCN2, TECPR1, TF, TSPAN4, UBE2K, VIM, VWA5A, YKT6, YWHAB

Column: 41598_2024_51427_MOESM2_ESM.xlsx-8_ShScr_TMZ_Jensen_Enrichr-Unnamed_65
Caption: DMSO and shMfn1 TMZ cells, respectively, detected in three replicates per condition (Supplementary Dataset **S1**)  Supplementary Dataset S1
Genes (91): AAK1, ABCF1, ACTL6A, AKR1A1, AKR1B10, ALB, APOE, ARHGAP1, AXL, CALD1, CALM3, CLTC, COPG2, CPE, CPZ, CTNNB1, CXCL1, DDX5, DHX9, EHD4, FARSA, FERMT2, GDI1, GLB1, GOT1, GPC6, GRB2, GRHPR, GSTM2, GYS1, HPRT1, HSPD1, HSPH1, IGF2R, ITGB1, ITM2B, ITM2C, L1CAM, LDHA, LDLR, LGMN, LIMA1, LTA4H, M6PR, MAN2A1, MDH1, MYH10, MYH14, MYO1C, NAPG, NECAP2, NEDD4, PDLIM5, PFKL, PGLS, PICALM, PLXNA1, PRDX1, PRDX2, PRDX4, PRDX5, PSMA1, PTPN11, RAB10, RPL12, RPL26, RPRD1B, RPS25, RPS27, RPS28, SEC31A, SERPINH1, SNX1, SNX5, SNX6, SOD1, SPATS2L, SPTBN1, SSBP1, ST3GAL4, STAT1, SUGT1, TF, THBS1, TPR, TUBA1A, TYR, USO1, VAPA, VASP, YKT6

Column: 41598_2024_51427_MOESM2_ESM.xlsx-8_ShScr_TMZ_Jensen_Enrichr-Unnamed_66
Caption: DMSO and shMfn1 TMZ cells, respectively, detected in three replicates per condition (Supplementary Dataset **S1**)  Supplementary Dataset S1
Genes (94): AGL, ALB, AP1M1, ARPC2, ATG7, ATIC, ATP6V1C1, ATXN10, CALR, CDK2, CKB, CLN5, CLTB, CTSA, CYCS, DCPS, DHX9, EHD3, EPB41L2, FARSB, FASN, FERMT2, FUCA2, FUS, GNAO1, GNAS, GRB2, GRPEL1, HINT1, HMGB1, HMGB2, HNRNPF, HNRNPK, HSPA4, HSPA9, ITGB1, ITM2C, KTN1, LDHA, LDLR, LGMN, LNPEP, MAPK14, MCAM, MYH10, NAA25, NECAP1, NECAP2, NEU1, NPM1, NUTF2, OAF, PCBP1, PFKL, PLXNA1, PPP4C, PRDX3, PRDX4, PRDX6, PRKCSH, PSMB4, PSMD13, RAB14, RPL11, RPL26, RPL27A, RPL28, RPL29, RPL35A, RPLP0, RPS20, RPS28, RPS4X, RTN4, S100A10, SERPINH1, SNX5, SNX6, SOD2, SPP1, SPTAN1, SPTBN1, ST3GAL1, ST3GAL6, STIP1, SUGT1, SYNGR1, TARDBP, TCN2, TIMM13, TOLLIP, TUBA1A, VAPA, VWA5A

Column: 41598_2024_51427_MOESM2_ESM.xlsx-8_ShScr_TMZ_Jensen_Enrichr-Unnamed_67
Caption: DMSO and shMfn1 TMZ cells, respectively, detected in three replicates per condition (Supplementary Dataset **S1**)  Supplementary Dataset S1
Genes (91): ADAMTS1, AKR1B1, ALB, ANGPT2, AP1M1, ARF1, ARF4, ARPC1A, ARPC3, ARSB, ATIC, BCL2L13, BST2, CALM3, CALU, CAPRIN1, CCT5, CLTA, COBLL1, COL1A1, COPG1, CTSA, DDX1, DLD, EEF2, ELAVL1, FARSB, FLII, GAR1, GNAS, GNB2, GOT2, GPI, GRPEL1, GSR, H3-3A, HNRNPC, HNRNPD, HSPA8, ITGB1, ITM2B, LAMC1, LAMTOR3, MAN2A1, MAN2B2, MAPK1, MCTS1, MRI1, MYH10, NCSTN, NECAP1, NIT2, PGK1, PGM1, PICALM, PLBD2, PLD3, PPP4C, PPP5C, PPT1, PRDX5, PSAP, PSMB5, RAB14, RDX, RENBP, RPL28, RPRD1B, RPS20, RPS27, RPS27L, SEC23B, SEC31A, SMPD1, SNCA, SNX3, SNX5, SOD1, SOD2, SPTBN1, SPTBN2, ST3GAL1, ST3GAL6, STAM, TF, TXNRD1, UBE2K, UBE2M, UGP2, VAMP8, XPO1

Column: 41598_2024_51427_MOESM2_ESM.xlsx-8_ShScr_TMZ_Jensen_Enrichr-Unnamed_68
Caption: DMSO and shMfn1 TMZ cells, respectively, detected in three replicates per condition (Supplementary Dataset **S1**)  Supplementary Dataset S1
Genes (87): ABI1, ALB, AP1M1, AP2A1, ARF1, ARL3, ARPC1B, ASL, AXL, BAG6, BAX, BTF3, CAPRIN1, CLTB, CP, CPE, CRIP2, CS, CTNNB1, CYCS, DBI, DDB1, DHFR, EHD4, EIF2S1, EPB41L2, ESD, FARP1, FN1, FUS, GALK1, GNB2, GPI, GRPEL1, GSR, GSTM2, HEXB, HNRNPA2B1, HSP90B1, HSPA4, HSPA8, HSPA9, IMPA1, IQGAP1, ITM2B, ITM2C, LIF, LTA4H, MGAT4B, MYO1C, NCSTN, NES, NLN, NUCB1, PA2G4, PACSIN2, PAFAH1B2, PFAS, PIN1, PLBD2, PRDX1, PSMA3, PSMB3, RBBP7, RBM3, RDX, RPL27A, RPLP2, RPS23, RPS24, S100A10, SEC24C, SEC31A, SMPD1, SNX2, SNX5, SORT1, SPTBN2, ST3GAL1, ST3GAL6, TIMP2, VASP, VAT1, VPS28, YBX1, YWHAG, ZYX

Column: 41598_2024_51427_MOESM2_ESM.xlsx-8_ShScr_TMZ_Jensen_Enrichr-Unnamed_69
Caption: DMSO and shMfn1 TMZ cells, respectively, detected in three replicates per condition (Supplementary Dataset **S1**)  Supplementary Dataset S1
Genes (83): ACO2, AGT, AIFM1, AKR1B1, ALB, AP1M1, AP2A2, ARF1, ARPC5, ATP6AP1, BTF3, CADM1, CALD1, CALM3, CD9, CDC42, CLTC, COPE, COPG2, CS, DHFR, DYNC1H1, EMILIN1, FIS1, GNAS, GNB1, GPI, GSTM1, GSTM2, HEXA, HSP90AB1, HSPA4, HSPA8, HSPA9, IGF2R, IMMT, IMPA1, ITGB1, L1CAM, LMNB1, LXN, LYPLA2, M6PR, MAP1LC3B, MCAM, MSN, NEU1, PAFAH1B1, PCBP1, PGK1, PGM2, PPP5C, PPT1, PRDX1, PRDX5, PSAP, PSMA1, PSMA5, RAB14, RPL14, RPLP2, RPS15A, RPS20, RPS23, RPS26, RSU1, SCLY, SET, SFN, SNX1, SNX6, ST3GAL4, STAM, TOLLIP, TPR, TRAPPC3, TXN, TXNL1, UBR4, VASP, VAT1, VPS28, YBX1

Column: 41598_2024_51427_MOESM2_ESM.xlsx-8_ShScr_TMZ_Jensen_Enrichr-Unnamed_70
Caption: DMSO and shMfn1 TMZ cells, respectively, detected in three replicates per condition (Supplementary Dataset **S1**)  Supplementary Dataset S1
Genes (78): AAK1, ACAT2, ADI1, ANXA6, AP1M1, AP2A1, ARPC1A, ATG7, ATP6V1H, CADM1, CALR, CAPRIN1, CLIC4, COPG2, CTSZ, DCXR, ELAVL1, EMILIN1, FDPS, FH, FIS1, FLNA, FN1, G3BP1, GFAP, GGH, GRB2, GRPEL1, HNRNPD, HNRNPK, HNRNPL, IGF2R, ITM2B, KXD1, L1CAM, LAMTOR3, LXN, LYPLA1, LYPLA2, MAPK14, MCAM, MDH1, MRI1, NAGA, NIT2, NRP2, NUCB1, PPT1, PRDX6, PSAP, PSMA6, PYGB, RDX, RPL14, RPLP2, RPS24, RPS25, RPS3, RRM2, S100A10, SCPEP1, SDCBP, SEC31A, SERPINH1, SFN, SGCE, SHMT2, SNX12, SNX2, SNX9, SOD1, SORT1, ST13, ST3GAL1, TARDBP, TIMP1, UCHL1, YWHAE

Column: 41598_2024_51427_MOESM2_ESM.xlsx-8_ShScr_TMZ_Jensen_Enrichr-Unnamed_71
Caption: DMSO and shMfn1 TMZ cells, respectively, detected in three replicates per condition (Supplementary Dataset **S1**)  Supplementary Dataset S1
Genes (83): ACACA, AGA, AGL, ALDOC, APEX1, APOD, ARF4, ARPC1A, ASL, ATIC, ATP6V1H, CADM1, CLTA, CLTB, CLTC, COL1A1, COPE, COPG1, COPG2, CTBP1, CTNNB1, CXCL10, DCLK1, DNM1L, DUSP3, EEF2, EHD1, EIF6, FUS, GALNT2, GANAB, GAR1, GNAS, GOT1, GSR, GSTP1, HSPA4, HSPA8, IDH1, ITM2B, LMNB1, LNPEP, LYPLA1, MAP1LC3B, MCAM, MDH2, MTHFD1L, NES, NPM1, NUTF2, PA2G4, PCBP2, PFKM, PGK1, PGLS, PSAP, PSMA3, PTPRS, PYGM, RAC1, RDX, RPS20, RPS23, RPS26, RPS28, RPS3, S100A10, SFN, SGCD, SHMT1, SHMT2, SNCA, SNX5, SNX9, SOD2, SPTBN2, ST3GAL6, TPP1, TPT1, TXN, UPF1, XPO1, ZYX

Column: 41598_2024_51427_MOESM2_ESM.xlsx-8_ShScr_TMZ_Jensen_Enrichr-Unnamed_72
Caption: DMSO and shMfn1 TMZ cells, respectively, detected in three replicates per condition (Supplementary Dataset **S1**)  Supplementary Dataset S1
Genes (82): ACO1, ADI1, AKR1B1, ALB, AP2A1, APOE, ARHGAP1, ARPC1A, CADM1, CASP8, CCT2, CD9, CLIC1, CLTA, COPG1, COPS7A, CORO7, CPE, CS, CTPS1, DLST, DUSP3, EHD3, EIF2S1, EPHX1, FN1, FUCA2, FUS, GALK1, GAR1, GCLC, GNG12, GOT2, GPI, GSTM2, GSTO1, HSPA1A, HSPA8, HSPE1, IGFBP7, ITGB1, LAMB2, LAMTOR3, LMAN2, LTA4H, M6PR, MAN2B1, MAP4, MAPK1, MAPRE1, MCAM, ME1, NDRG1, NEU1, OXCT1, PACSIN2, PFKP, PLD3, PPP5C, PRDX6, PSMA4, QDPR, RBM3, RDX, RNPEP, RPL13, RPS2, RPS25, RPS27, SEC24C, SEMA4C, SHMT1, SNX12, SOD1, SPTBN1, ST3GAL1, TIMP1, TYR, UCHL1, VASP, VIM, VPS26A

Column: 41598_2024_51427_MOESM2_ESM.xlsx-8_ShScr_TMZ_Jensen_Enrichr-Unnamed_73
Caption: DMSO and shMfn1 TMZ cells, respectively, detected in three replicates per condition (Supplementary Dataset **S1**)  Supplementary Dataset S1
Genes (79): ABRACL, ACAT2, AGT, AIFM1, AKR1B1, ANXA1, AP2A1, AP2B1, APOD, APOE, ARF1, ATG7, ATP6V1D, ATXN10, BST2, C1QBP, COL1A1, COL5A1, COPE, COPG1, CTSB, CXCL1, CYCS, EEF2, EIF4G1, EPHX1, ESD, FASN, FERMT2, FLNB, FN1, FUCA2, GFAP, GFPT1, GM2A, GNAO1, GSTO1, GUSB, HMGB1, HSP90AA1, HSPA2, HSPA4, IDH2, IQGAP1, M6PR, MAP4, MCAM, MSN, PACSIN2, PAFAH1B2, PDLIM5, PGAM1, PGM2, PICALM, PLTP, PPP1CA, PPP5C, PPT2, PRDX6, PSMA1, PSMC6, RDX, RENBP, RPL27A, RPL7A, RPS3, RSU1, SDF4, SEC24C, SELENBP1, SEMA4C, SERPINH1, SPTBN2, TF, TIMP2, UPF1, VAT1, VPS26A, YWHAE

Column: 41598_2024_51427_MOESM2_ESM.xlsx-8_ShScr_TMZ_Jensen_Enrichr-Unnamed_74
Caption: DMSO and shMfn1 TMZ cells, respectively, detected in three replicates per condition (Supplementary Dataset **S1**)  Supplementary Dataset S1
Genes (73): ACO1, ALDH2, ANXA1, ANXA2, AP1G1, AP2B1, APEX1, ATG7, ATP6V1H, CA6, CLIC4, CLTA, COL1A1, COPE, COPS2, COPS4, CSAD, CTSC, DBN1, DCLK1, DYNLL1, EHD4, FARP1, FIS1, FN1, GDI1, GGH, GNAO1, GNS, H3-3A, HNRNPD, HNRNPK, HSP90AA1, HSPA8, IDH1, IGF2R, IMMT, IQGAP1, L1CAM, LNPEP, M6PR, MCTS1, MSN, NAE1, NSFL1C, OAF, PGAM1, PICALM, PLD3, PLTP, PPP5C, PRDX6, PSAP, PSMA3, PSMB6, PTPN23, QSOX1, RPL15, RPS28, S100A10, SDF4, SEC24C, SERPINH1, SNX5, TECPR1, TF, TIMP2, TPD52L2, TPI1, TYR, VASP, VAT1, XPO1

Column: 41598_2024_51427_MOESM2_ESM.xlsx-8_ShScr_TMZ_Jensen_Enrichr-Unnamed_75
Caption: DMSO and shMfn1 TMZ cells, respectively, detected in three replicates per condition (Supplementary Dataset **S1**)  Supplementary Dataset S1
Genes (72): ACACA, ACTL6A, ADH5, AGA, ANXA2, AP2A1, AP2A2, APEX1, ATP6V1C1, ATP6V1D, BST2, CADM1, CCT8, COL1A1, CPE, CS, DHFR, DYNLL1, EIF5, EIF5A, EIF6, ERC1, GAR1, GCLC, GFAP, GNS, GOT2, GUSB, H4C1, HK1, HSP90AB1, HSPA2, HSPA8, HSPA9, IGF2R, IMMT, ITGAV, ITM2B, LDLR, LGMN, LIF, LNPEP, MCTS1, MDH1, MMS19, PA2G4, PAFAH1B1, PAICS, PPP1CA, PPP5C, PPT2, PSMA1, PSMB7, PTGR2, RAB11B, RAC1, RPLP0, RPS20, RPS3A, S100A10, SDF4, SEC23B, SOD3, SPTBN2, TCN2, TIA1, TIMP2, TMEM106B, TOLLIP, UCHL1, VASP, VPS26B
